Source: Rummagene, which extracts columns of genes from supplementary tables. Genes are given as human symbols even where the study used another organism, and not in the table's order.

Genes (8): TLR10, TLR2, TLR3, TLR4, TLR5, TLR7, TLR8, TLR9
Column: 13105_2025_Article_1111.nxml-Table_2-TLR

Paper: PMC12738385
